Paper: PMC13776541
Source: Rummagene, which extracts columns of genes from supplementary tables. Genes are given as human symbols even where the study used another organism, and not in the table's order.

Column: 12964_2026_3169_MOESM2_ESM.docx-0-Gene_name
Genes (22): NKX6-1 FAAH PTF1A CYP4F3 PDX1 INS MAFA GCG PLA2G1B PNPLA8 MAFB ALOX12 TBP NEUROD1 SST UCN3 PLA2G2A PLA2G4A NKX2-2 RPLP0 CHGA ALOX15

Column: 12964_2026_3169_MOESM2_ESM.docx-3-Target
Genes (7): INS SST NKX6-1 MAFA PDX1 GCG CHGA
